Paper: PMC7997806 (part 6 of 7)
Source: Rummagene, which extracts columns of genes from supplementary tables. Genes are given as human symbols even where the study used another organism, and not in the table's order.

Column: 41397_2020_194_MOESM2_ESM.xlsx-MAGMA_GENE_SBP_AA-SYMBOL
Caption: Six genes surpass a gene-based adjusted threshold for significance (Bonferroni adjusted p value < **1**)  Supplementary Table 1
Genes (963): PTPRD, CACNA1C, FAM234A, COL25A1, RAP1GAP2, ATP2B2, ARL15, ITK, CAP2, DPY19L4, PRKN, NAV2, RFLNA, CATSPERE, THSD4, STK32A, AGR3, FARS2, SH3GL2, ROBO2, KCNK10, MET, MRPL10, SORCS2, DOCK8, ABCC1, ANKRD6, SLCO3A1, TBC1D22A, NCOR2, WDR72, TAFA5, EGLN3, USP10, MAGI2, CRYL1, SCIN, GABRB3, HRH3, CCDC148, MUC16, PDE4B, DENND1A, PDGFD, CDR2, RUNX2, OPCML, DLGAP1, DGLUCY, NRP2, PTPRK, CNTNAP2, ERG, PSD3, TAFA1, TSPAN9, FHIT, SCFD2, LONRF2, ANO4, PCSK6, CASZ1, STAB2, ULK4, NIN, DMGDH, FAM149A, EMID1, SLC1A2, LDLRAD3, KIRREL3, RNF213, CATSPERT, MGAM, SEMA6D, GABRA2, CFHR2, CPXM2, ATXN1, ITPR2, STK39, ALPK2, HPCAL1, MAST2, ZFPM2, SMYD3, TAFA2, CHRM2, CTNND2, TOGARAM2, NRG3, LMF1, FPGT-TNNI3K, CATSPERB, PSMG2, EVL, SEMA5A, SAMD4A, CRMP1, EEF2K, CPNE4, TSPAN8, GNA14, TPK1, TRPM3, MYO5A, ARHGEF10, NEDD9, KLF12, RGPD2, PGCKA1, PHACTR3, HDAC9, FAM174B, SMOC1, ZNF114, TG, TNFRSF10C, RYR2, EPHA3, LTBP1, PLXNA4, GC, NFIB, CACNA2D4, TLN2, TMEM132D, FSIP1, PDE3A, HOMER1, TXNRD2, BANK1, RBPJ, IGF1R, FARP1, FLT3, AKAP12, NALCN, ZNF333, ADCY9, ZNF385D, RRAGC, KAZN, PLAUR, NTRK1, ADCY5, TMEM64, ST8SIA1, RAD51B, TMOD2, RCSD1, OXR1, FMN2, CAMK1D, FOXP1, COL5A1, HS3ST2, SGK1, CDH23, MCPH1, WSCD1, PLCB1, CPNE5, LRRFIP1, ASIC2, SYNE1, P3H2, CDH12, NRXN3, SHPK, STK10, SF3B1, VPS13B, CTCF, TNNI3K, SSUH2, MICAL2, ABCC4, RGS12, ZNF236, CROCC, OSBPL10, PLEKHD1, ZBTB20, IRAG1, RGS7, KIAA1549, APOLD1, FNBP1, MCF2L, CADPS2, VEPH1, AKAP6, ACOT12, SV2B, PTPRT, PAPPA, LRRFIP2, TIAM1, PITPNC1, CACNG2, LARGE1, LRRC4C, PPFIBP1, RAB39A, INSR, NR1H4, NUTF2, NXPH1, ABCC8, SAMD5, ERBB4, ZBTB16, ESRRB, ZNF670, KCNQ1, SLC39A11, SDK2, MYO18B, NPAS3, SLC44A3, LIMS2, GPM6A, CEP128, SUMF1, LRP1B, PPM1L, XKR4, GALNT14, BMPER, PCSK9, MAGI1, MUC4, GRHL2, CD96, CNTN1, ATP8B1, CTNNA3, EDAR, CYLD, REDIC1, BRINP3, SDK1, KANK4, GAS7, GRID1, CSMD3, LHFPL2, ABR, PLCL1, MYO10, NEK10, RASGRF1, UMODL1, KLHL29, MEGF11, FECH, PCSK5, GAREM1, AIG1, NKAIN3, UVRAG, ANKUB1, LSAMP, GRM7, TNIK, GRB10, TRIO, CCSER1, NLRP2, RNF103, DCC, FPR3, CEP152, ANK3, PDSS2, JAZF1, NELL1, EGFR, THSD7A, DGKG, NFIA, CMSS1, DISC1, NLRP13, PTPN14, CEPT1, GABRG3, HECW2, EXOC6, PTH2R, OSBPL3, CHODL, ANKRD44, ZNF251, CACNA1A, AMPH, PRDM10, COL22A1, ARHGEF28, RXRA, GNGT1, RNF103-CHMP3, INPP4B, TBC1D4, DPP10, ADGB, SLC27A5, EML1, HS3ST4, ENOSF1, VTI1A, PCDH7, CIRSR, PLXDC2, TEK, MYO1E, MOB3B, TSHZ2, DNER, PLA2G4C, MELTF, CCDC170, FNDC3B, FPR1, CYTH3, DNAH2, DTNB, SGCD, DNAJC6, NOS1, PBX1, KCNQ3, ZMIZ1, LAMB4, NETO1, PDE11A, KCNIP4, NT5DC1, FGF14, KDM4C, MBP, PLXNC1, ZNF582, GRIK4, PRICKLE1, ZNF521, PRKAG2, CNTN5, BCL2L14, TMEM132C, ADAMTS12, TMEM135, MYOM2, EMILIN2, GLRA1, ENTREP2, CDH13, PTPRG, NCKAP5, KCNK13, ARHGAP15, ZSCAN5A, ARHGAP44, LHFPL3, ST3GAL1, NLRC5, SEC14L5, CHST11, CRHR1, MARCHF1, CLYBL, TTC23, PDE4D, COL28A1, ZIM3, ADGRV1, TTC5, DOCK2, MAPK10, CNTN3, COL4A2, NWD2, RRP1B, HDDC2, SHISA6, FTO, PRKCH, C8orf34, PDLIM5, RBFOX1, HSF2BP, SIPA1L2, HECW1, RAB11FIP3, ANKRD26, SRGAP3, NEDD4L, RANBP3L, ADARB2, TAFA4, PLXNA2, BCL9, GRIN2B, FUT8, ABCC6, ANO1, SPNS3, SLC45A2, COL23A1, NLRP7, RYR3, CNBD1, VAV3, GABRA4, RAB11FIP4, DSCAM, PCDH15, NBPF1, CACNB2, PARD3B, SPOCK1, ZNF98, GPR39, NCAM2, BCO1, B4GALNT3, RAD18, VRK1, C3, ZSWIM9, RCN1, ABCG1, CMIP, PTPRN2, APBA1, TNS3, SERINC2, GCFC2, CNKSR3, GRAMD1B, SGSM1, DENND2B, SDCCAG8, SPIRE1, COTL1, MRPS22, MMP2, ZBTB7C, SH3PXD2B, RAPGEF4, TCERG1L, ARID3A, PKNOX2, MYT1L, ARID5B, FRMD4A, EVC, ARHGAP8, CHRDL2, TNR, NWD1, RORA, GLI2, ADAMTS9, SFMBT2, CLSTN2, RBM20, KIF6, PSMG4, TTC28, THSD7B, KANK1, RTN4, EXOC2, RMND5A, EPHA6, KDM4B, CSMD1, EYS, COLEC12, TMEM179, VAV1, PMF1-BGLAP, SLC35F1, PRKCE, PRKG1, KCNAB1, MACROD2, SPAG16, GPC6, ECT2L, WDFY4, TSPAN18, LINGO1, DPF3, CHN2, SASH1, NOX4, DISP1, SH3GL3, FGD5, TGFBR2, GLIS3, NTRK2, PRKD1, VWC2, TTBK1, CARD8, AUTS2, PDZD2, NUGGC, CTIF, DHCR24, IQSEC1, DOCK5, CCBE1, SLC25A21, RSU1, ICA1, PTPDC1, SORBS1, SVOPL, PID1, USH2A, LEPR, NCEH1, MALRD1, GFOD1, ABLIM2, RNF220, SPATA13, CLNK, GMDS, SYNPR, KSR2, FRMD4B, PTPRM, ESRRG, SLC14A2, ADAM12, DCHS2, PLCXD3, KCNAB2, TRAPPC9, MAML3, ST6GALNAC3, KCNJ6, SYN3, DPYD, CHD2, NXN, LUC7L, FGF12, CACNA2D1, F13A1, CAMKMT, DCLK2, CACNG7, OTOF, DTNA, EIF2B5, UST, SUGCT, CTBP2, THRB, PDE10A, MYO1D, PPP2R2C, PRDM15, MIPEP, CCDC178, MICAL3, SERINC5, SLC7A8, TPD52, PDE6A, NFATC2, EPHB1, COBL, PRKCZ, JAKMIP3, CDKAL1, SLC8A1, CCDC3, CPNE2, QRICH2, SGCZ, SHISA9, PEBP4, GPRIN3, ANKFN1, KDM2B, DLC1, AGBL1, TFDP2, PRKCB, CDCA7L, TCF7L1, SIDT1, KIF26A, TJP1, KIF26B, SCUBE1, GALNT8, GALNT18, FXN, ST6GALNAC5, ANKS3, CTNNA2, ERC2, TLE2, SPTBN1, DGKB, SLC38A8, ADGRL2, TEAD1, SLC9A3, TUBB3, ANXA6, WDR64, EPDR1, SLC24A4, ZNF500, CPVL, BICD1, DNAH11, ENKD1, DLG2, NPRL3, SNX29, PITX2, CUBN, GREB1, ADGRF4, GTF2IRD1, FBXL17, WWOX, TMEM156, PCCA, PLCG2, RETREG1, WNK2, ITPR1, RBMS3, TCF4, MED23, TPRG1, TMTC2, SORBS2, DNAH17, PHLDB2, STX8, MPPED1, FMN1, FIP1L1, EXOC6B, TMEM45B, MYRFL, DNM3, KHDRBS3, LPAR3, HHAT, LRRK2, GRID2, SV2C, FNTB, PIP5K1B, AGBL4, KCNH5, CELF4, ENOX1, TOX3, NAALADL2, PLD5, GABRA5, ZNF28, FRMD6, TMTC1, ARK2C, ADCY2, FAM135B, CA10, SLC35F2, DYSF, NTM, TMEM132B, MTAP, SLC17A9, MSRA, PIPOX, FHOD3, MYOM1, ZNF385B, PRDM16, ZFP64, ADAMTS2, NKAIN2, HBE1, LAMA1, SKP2, AEBP2, TTC7B, EML6, ESR1, ASTN2, ANKS1B, ATP10A, DTWD2, GDI2, CEP112, CREB5, GCNT2, SH3PXD2A, LAPTM5, GALC, NALF1, DNAAF1, LMTK1, STEAP1B, GLDC, LMOD3, SCN5A, CGNL1, MYO3B, FAM81A, CAMK2D, WDR59, GLT1D1, ANGPT4, LNX1, SLIT3, ZDHHC11, NRXN1, RGMA, KCND3, LDLRAD4, KIAA1217, CDYL2, SYT17, DACT2, STK32B, RASA3, ADGRG5, TBCA, SOX6, WDR49, NCALD, UNC5C, RIGI, CPPED1, CACNA2D3, ASS1, IRF8, PTPRS, NECAB2, TMEM232, IQGAP2, C10orf90, E2F3, NTRK3, EPB41L3, NCMAP, SLC1A3, PCBP2, NEBL, XYLT1, PLEKHA6, MS4A15, RUNX1, CPLX2, TUSC3, MCTP1, WWTR1, MTG2, CSMD2, VAV2, EPSTI1, FGFR2, ERGIC1, CDH4, GOPC, CACNB4, UNC13C, NR3C2, KSR1, AGAP1, PDE1C, CAB39L, FBXW7, PRR5-ARHGAP8, ACSS3, HBG2, TMEM150C, RANBP10, GALNT17, PFKFB3, PLCH2, COL13A1, UPK3B, TBC1D5, COMMD10, LINGO2, SNTG2, PRICKLE2, MYOCD, TOX, PLSCR5, RTN1, COL4A3, LYRM2, CNTN4, SEMA3A, BCL2, SLC2A14, PAK5, DISP3, SLIT1, DOCK9, FRMD3, RILPL2, NRG1, IGFBP7, GPC5, ZNF423, KIAA0232, MGAT5, MCC, SEC23A, STIM2, UTRN, MSR1, SORCS1, TPD52L1, SUSD1, CACHD1, MGRN1, PAPPA2, ADGRA3, AIFM2, LYPD6B, DMXL1, CARMIL1, WNT7B, EYA2, CDK15, CHURC1-FNTB, RASGRP3, DOCK1, RELN, SMCHD1, PACRG, FER, CCDC39, MMP26, DPP6, RASGEF1C, ATF7IP2, TENM3, ACSL6, SLC17A8, PSKH1, RND3, SAMD12, LHFPL6, SLC41A1, ELMO1, SNRPN, RTN4RL1, KCNH1, MYO16, WWP2, SLCO2B1, LRMDA, TEX36, BCAS3, TMEM108, CSGALNACT1, ANGPT1, COL4A1, DYNC1I1, GAD2, ZCCHC14, PRKCA, REEP1, OR2AG1, PRMT8, PPM1H, JAKMIP1, TENM2, ANK2, EMP2, ACOXL, ANO2, MAST4, FOXN3, RPS6KA2, TMC1, ALK, NYAP2, ETV6, LRRTM4, UMAD1, RPH3A, RBFOX3, SYCP2L, PATJ, PALLD, TP63, CDYL, OSTM1, PRTFDC1, CA5A, LMX1A, SPOCK3, CAMTA1, FREM1, PNLIPRP3, SLC22A23, CHMP3, PDE7B, NTN4, ELK3, ATXN7L1, NPFFR1, DLGAP2, MYO5B, TENM4, KIAA1549L, ITGB2, RGL1, SOX5, EDIL3, ABLIM1, FAT3, DKK2, PPP4R4, OSBPL6, SHANK2, ACD, KIF13A, CCDC91, PRPSAP1, CHL1, ARHGEF3, FAM107B, GRM5, DAB1, RPH3AL, COL14A1, FOXP2, MED12L, PCLO, RIMBP2, CNTN6, BNC2, A1CF, KCNMA1, VWC2L, KCNQ5, SLC35F4, PACSIN1, SCMH1

Column: 41397_2020_194_MOESM2_ESM.xlsx-MAGMA_GENE_SBP_EA-GENE
Caption: Six genes surpass a gene-based adjusted threshold for significance (Bonferroni adjusted p value < **1**)  Supplementary Table 1
Genes (598): RYR2, SEC23A, NRG3, ATXN7, CNTN6, SUMF1, PDE10A, SLC35F1, HS3ST4, AJAP1, RCSD1, CLYBL, NYAP2, SPTBN1, ADCY9, TCF7L1, MYOM1, MZF1, MYRFL, PRKCA, DKK2, SLC9A3, TBCA, GLRA1, CAMTA1, PCBP2, INSYN2B, FOXP2, PACRG, ITGB8, DLC1, NUP210L, ANK3, PDE1C, LAMA1, SLX9, TJP1, HHAT, SDK1, ETV6, BICD1, PRKN, PLXNA4, GLIS3, ADAMTS12, CACNB2, SCN2B, FECH, SLIT1, LRRK2, GNA14, CNTNAP2, CPNE5, SYN3, PTPRN2, TSPAN9, CSMD3, UST, SCUBE1, SSUH2, TMTC2, SLC30A8, KSR1, TMEM132B, FPR1, ACSL6, LMOD3, MYO16, TTBK1, ATF7IP2, MTFR2, CLNK, DAGLB, PACSIN1, PAX7, CTNNA3, SHISA9, SGSM1, KCNMB2, CDYL2, NALF1, SLC1A3, PID1, SYNPR, STK10, RAPGEF4, RNF220, PRDM16, NAV2, NIN, LTBP1, PAPPA, NCKAP5, RALYL, SFMBT2, FBXW7, OSBPL3, CDYL, CES1, KCNK10, DNAJC6, TNR, RNF103, RIGI, LPAR3, STX8, SGCD, TP63, ERC2, ITPR1, LRRFIP1, SVOPL, RPS6KA2, UPK3B, RUNX1, ADGRV1, RBFOX1, LIMCH1, PHLDB2, CREB5, CDCA7L, BCL2, GABRA4, WWOX, XKR4, ROBO2, MACROD2, DPY19L4, LINGO2, TENM4, CYTH3, STAU2, COL6A3, CNTN4, CPPED1, TXNRD2, ERBB4, NCAM2, EPHA6, GLI2, FOXP1, DNAH11, KAZN, MBP, THSD4, RNF103-CHMP3, SIDT1, TMEM132C, NBPF1, KLF12, SLC22A23, SKP2, DISP1, FHIT, TBC1D5, PTPRG, TAFA1, CLSTN2, C10orf90, EML6, ASAH1, MS4A15, ANKS1B, OTOF, FRMD4B, GAS7, PATJ, TEX36, NKAIN3, ARL15, RAP1GAP2, JAKMIP1, ZFPM2, HYDIN, TEK, PRKAG2, SPAG16, SPATA13, CROCC, DYNC1I1, CDKAL1, MUC4, TRPM3, TMEM132D, NRXN1, CHL1, GLDC, ADGRA3, KIAA2012, SEMA6D, RGS7, SLC25A21, CPVL, CAMKMT, DGLUCY, BCKDHB, NCOR2, RAD18, EYA2, DAB1, U2SURP, KCNQ3, MGRN1, CAMK1D, NXN, SEZ6L, PRKG1, ARHGAP10, ANXA6, FAM174B, APBA1, TAFA2, ATXN1, ZCCHC2, CDH18, IRF8, PLSCR5, PPM1L, TNS3, KCNAB1, PSMD9, CSMD1, COL5A1, FNDC3B, RGMA, MAGI2, ZNF236, GPR158, OSBPL10, AIFM2, DGKG, FARP1, EPB41L3, CARMIL1, ASTN2, TP53I11, GABBR2, CCDC146, ADARB2, NCEH1, DMTN, PCSK6, ANO1, OXR1, EMID1, UTRN, SGK1, PITPNC1, DDX60L, OPCML, CFAP74, TNIK, CTBP2, FHOD3, COL25A1, GPM6A, ULK4, PTPRS, ENPP6, BMP2K, PAMR1, CHMP3, ARAP2, DYSF, WDR7, PDE4D, PLEKHA6, OR2L13, CAB39L, GPC5, MTAP, MYO1D, FRMD6, CTCF, KCNQ5, INSR, TUBA1C, DPP10, SMCHD1, RBMS3, TENM2, NTRK2, PAK5, VAV1, AGO2, ATP8B1, NTN4, KIF26B, OSBPL2, ARHGAP44, PAPPA2, SV2C, RBFOX3, DOCK5, RCN1, CPXM2, PITX2, AVEN, RYR3, TMEM156, RELN, HBG2, GALNT17, MMP26, DLGAP1, SH3GL3, RASGEF1C, CTNNA2, SYNE1, DLG2, COL4A2, JAKMIP3, TLN2, ALPK2, SORL1, KIRREL3, PXDN, MALRD1, CDH4, ZNF98, SANBR, SORBS2, GRID1, SCN10A, DENND2B, SLC44A3, RPH3AL, LRRTM4, DPYD, PCDH9, MYO5A, PLXNC1, PFKFB3, CDH13, NTM, ANGPT4, CTIF, C8orf34, LRMDA, RGL1, PRICKLE2, ATXN7L1, F13A1, NXPH1, EPSTI1, SUSD1, PCDH15, CAV2, GABRG3, DSCAM, STK32B, COL28A1, TIAM1, CACNG7, TANGO6, ZNF385B, TPK1, LZTFL1, CPLX2, SAMD5, LSAMP, MOB3B, DGKI, DCDC2, PPFIBP1, PCCA, ST8SIA1, RBPJ, CGNL1, NPAS3, RASA3, ESR1, KCNK13, ELK3, MCPH1, DOCK2, KCNIP4, DPP6, TP73, PDE11A, MAST4, SLC14A2, GRAMD1B, RIMBP2, UHRF2, SUPT3H, TMTC1, HOMER1, RBM20, RAD51B, RAB11FIP4, AEBP2, NLRP2, CDK15, DNAH2, ERGIC1, NFATC3, WNT7B, PRUNE2, NECAB2, SLC39A11, SLC17A8, PDE3A, MYO3A, KIF6, CPNE4, TAFA5, UMODL1, PLCXD3, MAPK10, ZNF385D, EDIL3, GRIK4, ITK, ADGRB1, PLXDC2, KCNQ1, AGR3, ATP2B2, APBA2, NELL1, ACSS3, ANKS3, SEMA5A, HBE1, FGF14, ANK2, MAGI1, NFIA, NAALADL2, CDH23, ADCY2, NR3C2, UNC5C, SLC25A17, SGCZ, GNG4, NOX4, USH2A, CCDC141, DCHS2, CHODL, SDK2, FAM149A, EDEM2, KREMEN1, EIF3E, EGFR, PCSK9, PACS1, LDLRAD4, ABCC8, PRKCB, GNGT1, PLCH2, CMIP, KSR2, TPRG1, XYLT1, OSTM1, AKAP12, ZNF333, ZMIZ1, DNAH17, PARD3B, SLC17A9, CCSER1, ACOXL, GSDME, CELF2, EPHB1, PDGFD, TRAPPC9, AIG1, FOXN3, VTI1A, CNTN5, FARS2, NLRP7, NCALD, CACNA1A, WSCD1, GRIN2B, KANK1, IDH3A, SLC8A1, GRM7, ESRRG, PCSK5, TSHZ2, PDSS2, PSG8, CRHR1, OLFM3, DNER, ADGB, UMAD1, MEGF11, CHST11, ABR, MED23, FMN2, PRDM15, PGCKA1, RORA, LAMB4, ALK, SAMD12, PDZD2, RGPD2, PHACTR1, MAL2, PLD5, TNXB, SORCS2, KLHL29, MYO10, CPNE2, SERINC2, GPC6, CHD8, PBX1, BCAS3, UNC13C, DISC1, FAM234A, EGLN3, DPF3, PTPRD, COL23A1, DTNB, NRXN3, CA5A, PTPN4, VAV2, SMYD3, WNK2, MELTF, KIR3DL2, ASIC2, CACNA1C, ANKFN1, GRB10, DGKB, PLXNA2, ZNF721, DEF8, SOX13, SPOCK3, ZBTB20, PTPRK, C20orf96, SORCS1, TFDP2, B4GALNT3, BNC2, QRICH2, ITGBL1, ACYP2, DCC, SNX29, FREM1, MYT1L, CCBE1, MYO3B, COL13A1, NKAIN2, CACNA2D3, ABLIM2, MYO5B, TCF4, USP32, CDH6, KLHL1, ECT2L, CACHD1, ARHGAP15, COBL, SRGAP3, SHPK, GALNT14, SLC2A9, EGR2, TTC28, PRMT8, LYPD6B, ABCC4, ZBTB7C, ABCC6, KDM5A, CACNG2, PTPDC1, FRMD4A, THRB, CTNND2, GRID2, SCIN, MGLL

Column: 41397_2020_194_MOESM2_ESM.xlsx-MAGMA_GENE_SBP_EA-SYMBOL
Caption: Six genes surpass a gene-based adjusted threshold for significance (Bonferroni adjusted p value < **1**)  Supplementary Table 1
Genes (599): NECAB2, SPOCK3, PCSK9, MGLL, IRF8, TRAPPC9, CA5A, CTCF, AIFM2, BMP2K, XKR4, PDZD2, TNIK, SSUH2, RNF220, VTI1A, KAZN, BCL2, ATF7IP2, COL25A1, UNC5C, SVOPL, FMN2, TXNRD2, PAPPA, ACBD6, CRHR1, TP63, XYLT1, SLC14A2, MAGI1, MYO3B, NELL1, WSCD1, ZNF333, AJAP1, THSD4, RCN1, SUPT3H, PATJ, CNTNAP2, CTNND2, LZTFL1, OSBPL2, CHMP3, DDX60L, SPATA13, AGO2, SLX9, EPSTI1, RNF103-CHMP3, RYR2, HBG2, RORA, LAMB4, PRKG1, WWOX, PRKCA, SOX13, RPS6KA2, RBMS3, TSHZ2, JAKMIP1, NIN, PTPRK, CREB5, TPRG1, TIAM1, ATXN7, APBA1, SAMD12, INSR, EDIL3, SYNPR, PLCH2, TMEM132C, CDH18, SDK2, CDH23, GPC5, HYDIN, PRMT8, PRDM16, UMAD1, TNR, TCF7L1, FOXP2, GSDME, PFKFB3, STK32B, TLN2, MZF1, RIMBP2, SERINC2, STAU2, QRICH2, NLRP2, ARHGAP10, SMYD3, PARD3B, PLXDC2, NBPF1, TANGO6, SGCZ, APBA2, RGL1, DNER, DGKI, ROBO2, SORL1, SORCS2, NCOR2, DGLUCY, PTPRD, PITPNC1, TRPM3, ADGB, MELTF, COL5A1, SLC25A21, OSTM1, CHL1, PGCKA1, SIDT1, PLEKHA6, PID1, RBFOX3, MYOM1, DTNB, SHPK, AEBP2, KCNQ5, NKAIN3, NTM, CSMD3, PRDM15, ERBB4, SLC35F1, ASIC2, SLC8A1, FAM234A, TEK, CCSER1, WNK2, MMP26, NTN4, MYO1D, NYAP2, MYO5A, LRRK2, PTPN4, KIR3DL2, DOCK2, KLHL1, CAMTA1, KDM5A, GRID2, PDE3A, CLYBL, COL28A1, ANKFN1, SCN2B, RBPJ, PRKAG2, MYT1L, PCSK5, ARAP2, RASGEF1C, SLC25A17, EML6, DPY19L4, DEF8, KIF26B, ESRRG, ERC2, FAM174B, MYO5B, MED23, CPPED1, ARL15, DISC1, SANBR, LRRTM4, FHOD3, ACSS3, SEMA5A, CPLX2, U2SURP, ELK3, OR2L13, RBFOX1, TAFA5, KCNK10, TAFA1, NAALADL2, NRXN3, THRB, ADCY9, USP32, DCC, EMID1, VAV2, PTPRS, CDKAL1, SUSD1, EPHA6, PLD5, EDEM2, UNC13C, FOXP1, PBX1, PAPPA2, GALNT14, GNA14, BCKDHB, CACHD1, GRAMD1B, KCNIP4, NFIA, COL13A1, RNF103, KIF6, MBP, SLC30A8, ATP2B2, DNAH17, GLRA1, PACSIN1, NLRP7, DISP1, NCEH1, ST8SIA1, ADGRA3, MACROD2, SYNE1, SGK1, RAPGEF4, TEX36, ZMIZ1, ARHGAP44, GRM7, CLNK, TBC1D5, EIF3E, AKAP12, ZNF385D, NFATC3, TAFA2, RELN, CTBP2, FRMD6, CNTN6, DLC1, DYNC1I1, CHODL, ULK4, DAGLB, OLFM3, SPAG16, NRXN1, FOXN3, ALK, DAB1, ETV6, CDH6, CNTN4, MS4A15, CACNB2, BCAS3, OPCML, ATXN7L1, GLDC, CAB39L, HOMER1, ANO1, CDK15, LIMCH1, FECH, PSMD9, SYN3, UMODL1, RUNX1, GNGT1, PDE11A, PTPRG, GPM6A, STX8, GABRA4, FRMD4A, LMOD3, ZBTB7C, DPYD, PLSCR5, SLC22A23, NXN, RIGI, CPXM2, CNTN5, DGKG, ABLIM2, CCDC146, MEGF11, ITPR1, MOB3B, PACRG, UST, SORBS2, SCN10A, MAPK10, DGKB, CDYL2, NCAM2, STK10, GNG4, SH3GL3, PDE10A, SLC17A8, LYPD6B, CPVL, MTFR2, PPM1L, HS3ST4, RGPD2, PPFIBP1, PITX2, ABCC8, BICD1, GPC6, ESR1, ITGB8, PAK5, ANGPT4, RGS7, NAV2, GPR158, GABRG3, TNXB, OSBPL3, PLCXD3, RAD51B, ACYP2, LDLRAD4, MGRN1, RPH3AL, GAS7, FGF14, SGCD, ATXN1, DLGAP1, NOX4, CELF2, LTBP1, SLC39A11, MCPH1, DOCK5, CTIF, LAMA1, SAMD5, TMEM156, DPP10, BNC2, PDE4D, TPK1, PHACTR1, SEC23A, VAV1, EYA2, MUC4, PDSS2, SRGAP3, RAB11FIP4, UTRN, DPF3, WNT7B, MAGI2, CDH13, CACNA1C, DYSF, PLXNC1, B4GALNT3, SFMBT2, SHISA9, COL6A3, MALRD1, ADGRB1, ADCY2, TENM2, CLSTN2, PCCA, FARP1, MYO10, TTC28, ARHGAP15, NTRK2, KCNQ1, NALF1, ZBTB20, DLG2, FHIT, GALNT17, C10orf90, OXR1, CYTH3, SNX29, RALYL, NCALD, CAV2, EGR2, SKP2, GLIS3, ABCC6, ZCCHC2, SEZ6L, PSG8, KCNK13, FAM149A, TENM4, KSR2, FPR1, UHRF2, DMTN, NCKAP5, MYO16, SCUBE1, CMIP, CAMKMT, AIG1, SLC44A3, KLHL29, NUP210L, RGMA, ADAMTS12, PCDH15, TMEM132B, ABR, PDGFD, CHD8, PRUNE2, PHLDB2, TBCA, RBM20, CARMIL1, KCNQ3, TMTC2, ZFPM2, ABCC4, NXPH1, DKK2, PRKN, NR3C2, MYO3A, TUBA1C, AGR3, MTAP, SDK1, CCBE1, CTNNA2, DCDC2, ANXA6, PACS1, FARS2, TNS3, ZNF236, C20orf96, ZNF721, ANKS1B, INSYN2B, CACNA1A, WDR7, DENND2B, NKAIN2, HBE1, LPAR3, C8orf34, EGFR, SLC2A9, CROCC, RYR3, SCIN, PCDH9, NRG3, FRMD4B, ANKS3, CAMK1D, FREM1, USH2A, CACNG7, PCSK6, PAMR1, KANK1, TMTC1, CTNNA3, DCHS2, AGBL1, IDH3A, COL4A2, CACNA2D3, GRIN2B, ANK3, COL23A1, CES1, COBL, KCNMB2, OTOF, EPB41L3, GLI2, TJP1, ADARB2, SEMA6D, TMEM132D, CPNE2, PRKCB, CDCA7L, KCNAB1, LRMDA, TFDP2, SLC17A9, PCBP2, PAX7, NPAS3, ACOXL, ITK, LRRFIP1, ALPK2, MYRFL, ECT2L, ERGIC1, SUMF1, UPK3B, DNAJC6, PDE1C, AVEN, CPNE5, ACSL6, SLC9A3, MAST4, KSR1, SV2C, KLF12, ZNF385B, RCSD1, PLXNA4, DPP6, ZNF98, EGLN3, TTBK1, SLIT1, ASTN2, SMCHD1, DSCAM, RAP1GAP2, KIRREL3, EPHB1, ADGRV1, CSMD1, TCF4, SORCS1, CHST11, ANK2, OSBPL10, JAKMIP3, GABBR2, DNAH11, MAL2, GRIK4, LSAMP, ASAH1, CFAP74, FNDC3B, TP53I11, PTPDC1, KREMEN1, FBXW7, GRB10, PTPRN2, F13A1, HHAT, ENPP6, CDH4, DNAH2, RASA3, PRICKLE2, LINGO2, CGNL1, PLXNA2, CPNE4, SPTBN1, GRID1, TP73, RAD18, CACNG2, SLC1A3, ITGBL1, SGSM1, ATP8B1, TSPAN9, CCDC141, PXDN, CDYL

Column: 41397_2020_194_MOESM2_ESM.xlsx-MAGMA_GENE_SBP_HA-GENE
Caption: Six genes surpass a gene-based adjusted threshold for significance (Bonferroni adjusted p value < **1**)  Supplementary Table 1
Genes (717): SCARA5, PLCH1, KCNQ4, GPC5, ZNF98, CCDC60, STPG2, GPM6A, TSPAN5, RASGEF1B, CTNND2, PCLO, DRAM1, TULP4, SORBS1, DCC, ASIC2, SIPA1L2, NRG1, RUNX1, MYO16, SORCS2, KLF12, FTO, RAP1GAP2, ANO3, RBMS3, HSD17B12, AKAP7, IGSF11, PTPRM, VWF, MDGA2, NEDD9, STON1-GTF2A1L, CNTN5, HK1, AUTS2, SOBP, SCUBE1, SPPL3, FAM114A1, SHISA9, GRAMD2B, MROH9, KCNH7, JAKMIP3, CDH13, SNRPN, SGCG, ZBTB16, MAML3, XKR6, SMARCA2, LRFN5, SYT9, TMPRSS13, WDR64, NSG2, MEAK7, ALK, PGCKA1, MSH2, RYR2, UST, DPYD, THSD7B, PDE9A, DOCK2, DNAH3, IGFBPL1, PCSK5, FEZ2, MCF2L, MAPK4, DTHD1, C1S, RCN1, CREB5, VPS13D, TRAPPC9, DEF8, ELMO1, SYN3, SELENOP, SASH1, PCDHGA5, RAB17, PSD3, RGS5, LRRC4C, NOM1, IDH2, PRMT8, CDH20, CREB3L2, CCDC3, CNTNAP2, PRKCB, PTH2R, OTOF, TANC1, BACE2, SLC24A3, SPATA13, DPP6, MGST1, TENM2, PRDM16, GABRG3, MYO10, CFAP36, SPOCK1, QTGAL, SPATA6L, MRPS22, DSCAM, GAREM1, LCP2, LSAMP, NPEPPS, SCP2, MTPAP, ADAMTS12, SH3BP4, TLN2, OPCML, PTPRO, MSRA, SBF2, GLDC, NRCAM, TMCC3, CNTNAP5, LRTM2, QTMAN, RGS6, PI4K2B, GPC6, MTUS2, TMEM178B, ZNF679, LYPD6B, CACNB4, SLC39A11, RIMS1, SPOCK3, SUCLG2, PCDH15, PEBP4, CDKAL1, RALYL, TENM3, KAZN, PARD3B, ZMAT4, TENT5A, RBFOX1, AKAIN1, GRHL2, ANKS1B, TSPAN9, TBC1D5, SEMA5A, BICD1, PCDHGB3, POT1, TCF7L2, NRXN1, TMEM14B, UNC13C, ZMIZ1, FAM13A, FBN1, EXD3, CTNNA2, RNF213, FHIT, MAP3K5, SNX29, ARHGAP44, PNPLA7, PTPRD, EPHA5, CLSTN2, TNS3, PTN, TCERG1L, BASP1, AEBP2, MTMR7, GABRB3, GRM8, BAIAP2, MUC4, SLC8A1, EPB41L4B, PTPN5, PDE11A, ARHGAP26, SEMA3E, GRIK4, FOXN3, NRXN3, PTPRG, SYT16, GMDS, SDK2, KCNB2, ADGRL2, KCNQ1, ATP8A2, USH2A, RNF212B, OXR1, WSCD1, GFRA1, ANKFN1, FCGR2B, FST, CSMD2, CD300E, TAFA5, PCCB, PCNX2, NTN4, CTIF, PTPRN2, SRGAP3, PYGL, HIVEP2, RAD51B, SEMA4B, RASGRF2, SLCO3A1, MYBPC1, RNF125, ESR2, FMNL2, ATP8A1, MYOM3, TMEM132B, RHCG, RIT2, ABLIM1, OCA2, KMT2C, LPP, LRMDA, SYNE2, RBX1, SLC4A4, PAMR1, FSHR, SPTBN1, MAST4, PDSS2, RAD18, DGKG, SUMF1, LYSMD1, ZNF280D, CCSER1, KCNN3, DOK6, SV2C, FSTL5, LDLRAD4, HECW2, ME3, NARF, FRMD5, RYR3, SOX5, RORA, RPS6KA2, PRICKLE2, COL21A1, SAMD5, PLXNA4, SLC7A2, ADAMTS14, MYO1E, MYO1C, LHFPL3, DYNC2H1, AGAP1, PATJ, LMTK1, NAV2, IQGAP2, PRR5-ARHGAP8, MARCHF3, DLGAP1, ADGRL3, PCCA, CLVS1, TRPM3, PLXDC1, CSGALNACT1, USP10, SLC35F3, IL1RAP, NLRP11, ACOXL, SLC9A9, LDLRAD3, GNAL, RBFOX3, NSG1, DIPK1C, COLEC12, GLRA3, TBC1D8, CADPS, NFASC, PTPRT, COL5A1, LINGO1, ADCY9, ATP2B2, CNGB1, CACNG2, CAV3, ARFGAP3, SLC13A3, CEP83, CERS4, PALM2AKAP2, ADGRV1, SLC28A1, CACNA2D3, SLC24A2, NEDD4L, KCNQ3, GRIN2B, GMPR, LRP1B, MLLT3, FAM20C, ZNF385B, PRIM2, DACT2, WWC1, KIF1A, KCNAB1, CPQ, PTCH2, GPD2, CEMIP2, RNF166, CRADD, NAV1, IL21R, CSMD1, GABRB2, FGGY, ETV6, ABCB4, GRIP1, ABCC3, FGF14, AKAP19, RGS7, ACVR1, EPDR1, FARS2, MAGI2, EBF4, SGCD, UTRN, MCC, INSC, DNM3, TIAM2, PDZRN3, ITPR1, GRIK3, PDE7B, MSR1, GRM7, PDE4D, COL22A1, MEGF11, TMEM132C, ITPK1, NFIA, CRIM1, ROBO1, DISC1, ACYP2, IQSEC1, CALN1, SMAD3, PLCL1, CENATAC, THSD4, CAMK1D, HS3ST4, TYW1, TENM4, ST8SIA1, DLG2, PCSK6, SEMA3C, AGBL4, TLL2, GRIN2A, ZNF385D, UHRF2, GLI2, ZNF273, KANK1, NACC2, GKAP1, INSYN2B, CACNA2D1, CLMN, DAB1, COL18A1, PIEZO2, SH3BP5, ZNF710, HIVEP3, STON1, EGLN3, NFIC, SLCO5A1, ARHGAP8, RIMBP2, EIF2B5, PDZD2, LITAF, ATP5MJ, CDH22, RBM47, LRFN2, KCNH5, HBG2, RP9, NCKAP5, PARD3, SYNPR, ADAM12, CYP19A1, ASTN2, EPHB1, SCARB1, TMPRSS15, ROBO2, MACROD1, ZBTB20, WWOX, FMN1, CHL1, CTNNA3, BCAS3, SHANK2, CAMTA1, NRG3, FARP1, ATXN1, ENOX1, APP, GALNTL6, MICAL2, STAB2, CCDC88A, TBC1D4, TBXAS1, CSMD3, AFAP1L2, ZDHHC11, PCDHGA3, SDK1, ARID1B, LOC400499, ARHGAP15, SLC4A10, PKNOX2, WDFY4, LINGO2, ZMYND12, TBCK, ERBB4, KALRN, NDUFAF6, CEP128, PCDHGA4, MORN1, CHST11, CRISPLD2, MAML2, KCNIP4, HIP1, GXYLT2, VAV2, SNED1, RPH3A, JARID2, CAPN15, NFATC1, TACC2, HERC6, GNG2, FGF12, WDR12, CHRNA4, LOXL2, SYNPO2, STARD9, PCDHGA6, STK32B, TAB2, ADARB2, SLC35F4, GPR149, LRRFIP1, FSTL4, ADAMTS17, CLYBL, PDE8B, MARCHF1, AMZ1, TSPEAR, MTNAP1, DOCK8, ADORA2B, SMYD3, EYA4, PDE10A, GPR39, ANO2, SULF2, TUSC3, ZNF814, VAV3, KCNH1, NSD2, NTM, UACA, C8orf34, KSR2, LMO3, HDAC9, ZBTB7C, CDH12, PLEKHG5, ERC2, MARK2, SAMD4A, DLC1, TJP2, SGMS1, ABHD12B, MEGF10, THSD7A, AGMO, PCDHGA1, GNG4, ITGBL1, HDAC4, CACHD1, IMMP2L, PARVB, EPHA4, MECOM, APOLD1, KLHL32, CACNA1C, PLCL2, SSUH2, FPR1, GNAQ, ANK3, NCALD, UNC5C, SLIT3, PCDHGA7, NTRK3, CRHR1, GALNT14, CDH23, RNF220, PCDHGA2, KIAA1217, COL4A3, KRT86, CDH4, KCNK12, SAMD12, ADAMTS2, SEMA6D, ABLIM2, CPA6, CRMP1, LUZP2, ATRNL1, PIGL, PRKG1, LIMD1, SGCZ, ARHGEF4, SMURF1, SPTB, CACNA1D, AKT1, SLC15A1, KCND2, UPP2, MYT1L, SHC3, PXDN, EPHA6, SFMBT2, NAALADL2, STK24, NALCN, ALDH1A2, PLA2R1, HCN2, CNTN6, KIAA1958, PRKCE, ZBTB17, PRKAG2, PNPLA6, STXBP6, NKAIN2, KIRREL3, PPP2R5C, KIAA1549L, SLC12A8, OR4N2, EXTL3, RELN, ATG16L1, CFAP54, JAKMIP1, NELL1, SLC38A6, MACROD2, NLRP5, COL27A1, CHODL, PREX2, ITPR2, CYP4X1, RARB, VOPP1, PBX1, NALF1, PAPPA, PPP2R2C, GALNT18, TAOK3, FBLN1, PARVA, GREB1L, PRUNE2, ZDHHC11B, PRSS23, GRID1, WDPCP, TBC1D1, EYS, SLIT1, GLIS3, MCPH1, MYO5B, TMEM132D, PCDHGB2, SEMA3A, PIK3C2G, TPD52, SVIL, ZNF536, NPAS3, PLD5, PCDHGB1, PLXNC1, LARGE1, NFIB, CHRM3, PPM1H, MTCL1, KIF26B, RAMP1, COA6, TBC1D22A, HOXC4, BNC2, BANK1, PLB1, CELF4, LMAN2, VIT, ENTREP2, NTN1, SYCP2L, FRMD4A, FRK, EML6, PDE3A, CHLSN, CDH8, PALLD, TNFRSF21, FBXL17, SLIT2, CNTRL, VAT1L, PRKAR1B, FNDC3B, GNA14, WDR59, ZNF423

Column: 41397_2020_194_MOESM2_ESM.xlsx-MAGMA_GENE_SBP_HA-SYMBOL
Caption: Six genes surpass a gene-based adjusted threshold for significance (Bonferroni adjusted p value < **1**)  Supplementary Table 1
Genes (723): CSGALNACT1, RIMBP2, SHANK2, GALNT14, FRMD4A, RPH3A, ITPK1, FBLN1, KIAA1549L, ITPR1, TMEM14B, LARGE1, PPM1H, STON1-GTF2A1L, MAP3K5, SIPA1L2, RBMS3, CACNA2D3, GRM7, SNED1, CAMK1D, THSD4, PLD5, SLC13A3, WDR64, ZNF423, FAM13A, RBM47, KLHL32, GXYLT2, TMEM132B, SLC8A1, FST, INSC, TCERG1L, ASTN2, ADARB2, WDPCP, MLLT3, KCNAB1, SMARCA2, MYO1E, LCP2, DACT2, MYO10, KIAA1958, OXR1, ZDHHC11B, BANK1, TENM2, FMN1, PAPPA, SYT9, HK1, ZBTB17, THSD7B, NSG2, HERC6, CTNND2, RASGEF1B, GRIN2A, PALM2AKAP2, MAML2, CCDC3, NCKAP5, SCP2, ABCC3, RNF220, RCN1, SEMA4B, PDE11A, DOCK2, LITAF, NTN1, PTN, FBXL17, TPD52, STARD9, CSMD2, JARID2, GNA14, PCDHGB2, LINGO2, ADGRL2, EPB41L4B, POT1, ATP2B2, PLB1, RIMS1, SPPL3, SMURF1, VOPP1, PCDHGA2, MTNAP1, NDUFAF6, KRT86, EPHA6, RYR3, NRG3, GLRA3, ROBO2, TSPEAR, GPM6A, FBN1, COL22A1, TBXAS1, PCDHGA3, FMNL2, CACNA2D1, QTMAN, ADAMTS14, PTPRG, CEP83, ME3, CCDC88A, WDR12, SASH1, APOLD1, GPC6, SPTB, JAKMIP1, PPP2R2C, USH2A, LUZP2, ANKS1B, DEF8, PRKAR1B, SBF2, SAMD12, MTMR7, PLXNC1, ADCY9, UACA, ZNF385B, RAD51B, IQSEC1, STON1, PCSK6, SGCG, SLC38A6, SLC9A9, FSTL4, SNX29, CNTN5, VAT1L, BNC2, COA6, COL4A3, LIMD1, NFIB, NEDD4L, TSPAN9, MYO5B, PRIM2, NFASC, SLC39A11, NPAS3, TENM3, ARID1B, NTRK3, PTH2R, ZDHHC11, GPR149, CEP128, PPP2R5C, CPQ, VIT, GNG4, TNFRSF21, KALRN, IL21R, PRKG1, MAPK4, AGMO, ZBTB20, SEMA3C, TBC1D1, PEBP4, FSHR, SGCZ, EBF4, SCARA5, NRXN3, CTNNA3, CHLSN, COL5A1, CNGB1, LHFPL3, PCDHGA7, ZNF98, IMMP2L, TANC1, SPOCK1, ACOXL, IDH2, SLIT2, KCNB2, ZNF679, CEMIP2, DOCK8, RAD18, ELMO1, UPP2, ADAMTS17, STK32B, SLC35F4, MDGA2, ALDH1A2, SEMA6D, GALNT18, FARS2, BCAS3, CHRNA4, ZNF385D, ATRNL1, SORBS1, ZNF273, FRMD5, RALYL, UTRN, CACNB4, DLC1, NAV2, ZNF536, KCNK12, RGS6, SYNE2, ABLIM1, PALLD, CHL1, LRRC4C, ACVR1, ADGRV1, PBX1, MSRA, MTPAP, CNTNAP5, FGF14, NKAIN2, EXTL3, RAB17, SLC4A4, CDH23, CD300E, MARCHF3, CRADD, DRAM1, MCC, CELF4, GRID1, TSPAN5, CLSTN2, ATP8A2, GRIN2B, ARFGAP3, PLXNA4, MACROD2, GLIS3, KCNH5, WDFY4, DPYD, AEBP2, ESR2, CENATAC, AKAP7, NEDD9, PDSS2, DACH1, MSR1, PCDHGB3, OCA2, CYP4X1, DNM3, ETV6, DIPK1C, GKAP1, CCSER1, CDH20, COLEC12, FAM114A1, PRICKLE2, USP10, NACC2, VAV3, GMDS, PRKAG2, NFIC, CLYBL, PDE8B, PTCH2, PARD3B, UNC5C, CDH4, LRFN2, PRMT8, QTGAL, HDAC9, SLIT1, ATP5MJ, CDH22, TAB2, AKAP19, SOD2, LRP1B, TMEM178B, HS3ST4, MYO1C, NAV1, TMPRSS13, DISC1, RNF166, CRHR1, COL27A1, EYA4, SLC28A1, ADAMTS12, LPP, ITPR2, FEZ2, FCGR2B, RASGRF2, FRK, C8orf34, ADAM12, ARHGAP44, PARVB, PI4K2B, LSAMP, MAST4, PTPRN2, MRPS22, NTN4, PLEKHG5, KCNQ4, PRR5-ARHGAP8, BICD1, FPR1, KCNH1, EXD3, CRMP1, RYR2, MEAK7, IGFBPL1, PCDHGA4, PLCL2, PXDN, WWOX, CRIM1, CACNA1D, KMT2C, TYW1, WDR59, SLC15A1, SAMD4A, UST, AGBL4, FNDC3B, NPEPPS, MYBPC1, PLA2R1, SCNM1, MYOM3, SAMD5, HIP1, NALCN, EPHA5, SFMBT2, PDE4D, SGMS1, LRMDA, NRCAM, TMCC3, ARHGAP26, EPHA4, LYPD6B, MEGF11, MSH2, NCALD, TULP4, PLXDC1, CACHD1, TACC2, GRIK4, ASIC2, COL21A1, LRFN5, KCNH7, TIAM2, PNPLA7, FGF12, DPP6, PTPRM, INSYN2B, TENT5A, TRAPPC9, PCDH15, KCNQ1, MROH9, CHN2, PATJ, LDLRAD3, EPDR1, KAZN, GRM8, RNF125, HOXC4, DTHD1, DLGAP1, CACNA1C, PNPLA6, SV2C, RNF212B, NAALADL2, GPR39, CSMD3, DYNC2H1, CDKAL1, SUCLG2, SMAD3, EYS, ATXN1, PRUNE2, SUMF1, ADORA2B, PRKCB, RORA, SOX5, SYT16, TBC1D8, KIF26B, EML6, GAREM1, NLRP5, IQGAP2, AKT1, SPOCK3, NFATC1, HCN2, AUTS2, EIF2B5, ENOX1, NALF1, CFAP36, GNG2, SNRPN, PKNOX2, TMPRSS15, LMAN2, GPC5, ANO2, JAKMIP3, RGS7, GALNTL6, TMEM132D, HDAC4, ERBB4, CREB3L2, GNAQ, KSR2, SLC24A3, STXBP6, IGSF11, CHRM3, PRSS23, TAFA5, TBC1D22A, EGLN3, RBX1, PREX2, RIT2, SEMA5A, ARHGEF4, KCNN3, VWF, SLC24A2, NARF, NRXN1, SDK1, RGS5, SLC12A8, LRRFIP1, PSD3, VAV2, SLC35F3, PRKCE, GPD2, ENTREP2, CPA6, CACNG2, ABHD12B, UHRF2, SRGAP3, MUC4, SYCP2L, CSMD1, NTM, ACYP2, SLC4A10, TAOK3, OR4N2, LMTK1, VPS13D, FAM20C, KANK1, GABRB3, ADGRL3, DNAH3, GRIP1, DGKG, SLC7A2, DAB1, MACROD1, GABRG3, MICAL2, SEMA3E, PCCB, PCNX2, PCLO, HBG2, GRAMD2B, ERC2, MARCHF1, ITGBL1, HNF1B, CNTN6, NRG1, PRDM16, PIGL, NSG1, STK24, SPATA6L, STAB2, PLCH1, RP9, TRPM3, AKAIN1, NLRP11, WSCD1, PCSK5, GRIK3, SLCO3A1, HIVEP2, ATG16L1, OPCML, COL18A1, PDE3A, ARHGAP8, CADPS, SLCO5A1, CALN1, LOXL2, ZMYND12, KIRREL3, PIEZO2, FHIT, KIAA1217, GNAL, PDE9A, DSCAM, TJP2, AFAP1L2, ANO3, RARB, SCARB1, SHC3, SVIL, HECW2, RPS6KA2, PDE10A, PGCKA1, APP, BACE2, TUSC3, PARVA, MECOM, FSTL5, FGGY, GLI2, ROBO1, MTCL1, ADAMTS2, TNS3, BAIAP2, PCDHGA5, SCUBE1, TBC1D5, NELL1, RHCG, CNTNAP2, RBFOX1, ANK3, ZMIZ1, TLN2, FOXN3, PYGL, GREB1L, ALK, SULF2, PTPRT, LMO3, KCNQ3, C1S, EPHB1, PDZD2, DOK6, IL1RAP, LINGO1, HIVEP3, SYN3, MORN1, CLMN, MYT1L, MEGF10, THSD7A, MAML3, UNC13C, CRISPLD2, PCCA, SHISA9, TBC1D4, GFRA1, CAPN15, OTOF, TCF7L2, LYSMD1, CYP19A1, ARHGAP15, ANKFN1, ZMAT4, CAMTA1, DCC, CREB5, PCDHGA1, AGAP1, CNTRL, RNF213, ZNF814, PIK3C2G, SPATA13, ABCB4, KIF1A, FTO, CTNNA2, XKR6, CDH12, SH3BP4, RBFOX3, SEMA3A, IQCJ-SCHIP1, CLVS1, AMZ1, PTPRO, RUNX1, RAP1GAP2, SLIT3, MCF2L, KCND2, ZBTB7C, PCDHGB1, LDLRAD4, SMYD3, PARD3, ABLIM2, WWC1, PTPRD, GMPR, GABRB2, MARK2, SDK2, NSD2, PDZRN3, SYNPR, FARP1, TBCK, CAV3, RELN, CERS4, GPR75-ASB3, ST8SIA1, SELENOP, CHST11, KLF12, HSD17B12, STPG2, MGST1, PLCL1, SYNPO2, NFIA, NOM1, MTUS2, GRHL2, MAGI2, SH3BP5, ZBTB16, DLG2, CDH13, CDH8, ZNF280D, SSUH2, CTIF, MYO16, SOBP, CCDC60, PCDHGA6, SGCD, SORCS2, PAMR1, KCNIP4, TMEM132C, SPTBN1, MCPH1, PDE7B, GLDC, CHODL, TENM4, RAMP1, TLL2, CFAP54, BASP1, ATP8A1, LRTM2, PTPN5, ZNF710
